Source: Rummagene, which extracts columns of genes from supplementary tables. Genes are given as human symbols even where the study used another organism, and not in the table's order.

Genes (93): DDRGK1, NDUFAF5, BORCS8, ZNF830, RGS9, GH1, CCNE1, BFSP1, PNMA8B, WDR4, FZR1, AKAIN1, STRN4, SHANK1, GDE1, RBM12, RWDD2B, TRIM37, SMIM10L2A, EPN1, GRK3, KIAA0753, MAPK8IP2, ATP6AP2, ZNF749, CDYL2, NPIPA7, RTN4R, DNAJC28, UTY, PITPNM3, CALR, ARHGAP35, SLC7A6, ZMYM3, KLK7, ZSWIM9, TMEM121B, DPF1, UBE2L3, TTC19, MAGED4B, ARHGAP44, ITGA3, SIPA1L3, ELFN2, ADNP, EFNA2, SSTR2, ADSL, PDE4A, GRP, WDR7, GIT1, ADPRM, SYN3, PDXK, MPP1, SNAP25, SS18L1, ANGPTL6, ZNF324, CAMKK1, CA10, TLK2, TLNRD1, XK, ARMC7, HSD11B2, NF1, CRHR1, NACC1, SLC9A5, ZNF473, TP53RK, PLA2G15, TIPE1, EBP, PNMA8C, RAD23A, UPB1, KCNC3, VAPB, TMX3, KRT222, TMOD2, REXO1, SUGP2, HSD11B1L, ZNF180, NRSN2, RBFOX2, RDH13
Column: elife-70779-fig8-data2.xlsx-Raw_enrichment_results-Unnamed_1847
Caption: of the adjusted p-value of each term. See also Figure 8—source data 1 and **Figure 8—source data 2**  Enrichment results of the genes in the consensus module (colored ‘turquoise’)

Genes (96): SEZ6L, RAD23A, MACROD2, LEO1, PTPRS, SYTL5, APC2, ZNF667, SCN4A, SGSM1, LONP1, LIG3, EPB41L1, BRCC3, ARMC6, HRH3, NONO, LRRC37B, RNF152, CATSPERG, SLC9A6, ATP2A3, NACC1, MFSD12, EPB41L3, JPT1, PVR, THUMPD1, MOCS3, CALM3, LOC122526780, KCNC3, NPAS1, RTTN, YPEL1, ATP6V0D1, FOXRED2, ST8SIA3, HAPLN4, KIAA0753, FKRP, PRMT7, MRTFA, SLC7A6, KLF16, EPS8L1, STARD5, GART, LRRC36, CASK, SULF2, NPIPA9, VN1R1, TSHZ3, CACNG5, MAP2K4, KRT23, PKNOX1, AIRE, ZNF74, ISM1, SMG8, ZBTB45, SHANK3, PDXP, ZSCAN5B, TBC1D25, POLR3F, YIPF2, CORO6, CYB561, SYNGR4, GPR173, TUBA8, TMSB4Y, DPF1, KLK5, GDE1, GNAS, CENPV, PNMA8A, TRIB3, TOM1L1, PDK2, GRIK1, ICAM5, GARIN5A, KLK10, LARGE1, COG1, DNAAF9, CENPN, FAM156A, ELAC2, SPPL2C, IER2
Column: elife-70779-fig8-data2.xlsx-Raw_enrichment_results-Unnamed_1848
Caption: of the adjusted p-value of each term. See also Figure 8—source data 1 and **Figure 8—source data 2**  Enrichment results of the genes in the consensus module (colored ‘turquoise’)

Genes (93): CTCF, PNMA8B, UBE2G1, KLK7, TINCR, RAD51D, MAPT, ASPDH, KCNE2, WDR13, GARIN5A, TOMM40, NACC1, MAPK1, DLGAP4, GGN, IGLON5, MLLT1, SAMD14, ATRN, BBC3, KRT17, PLK5, U2AF1, MED31, TSPYL2, RAB37, ZSCAN5A, ASPHD2, PIP5K1C, RAB39B, GPR173, COX10, NPAS1, EDN3, GRK3, TM6SF2, COX11, RHOT1, PCSK2, GRIN2D, DACT3, CACNA1A, CBLN2, ARHGAP44, KCNB1, CMIP, ACR, GDPD1, FGF13, RBBP9, CACNG2, SMPD3, KLHL22, SLC6A4, MAPK6, ZNF549, TMEM191B, TIAM1, ZCCHC3, SLC9A7, LOC122526780, TRPM2, TNFRSF11A, MEX3B, TIMM29, TSPAN7, TOM1, IER2, KCNG1, ANKRD27, SRXN1, PRMT7, TMEM200C, REXO5, CACNG4, CSNK1G2, HSD11B2, ZNF287, RGS9, NDUFAF5, ACE, NEDD4L, FDX2, SLC25A17, SLC25A42, THUMPD1, PPP1R12C, NHSL2, GCAT, CABLES2, GGA3, ZFP28
Column: elife-70779-fig8-data2.xlsx-Raw_enrichment_results-Unnamed_1849
Caption: of the adjusted p-value of each term. See also Figure 8—source data 1 and **Figure 8—source data 2**  Enrichment results of the genes in the consensus module (colored ‘turquoise’)

Genes (95): ADISSP, CDKN2D, GEMIN7, PSMD12, RTL5, CARMIL2, PVALB, PTPRM, NDRG3, DGCR6, SIM2, IQSEC2, BORCS8, PSPN, CCDC47, BCL2L10, LRRC4B, ST13, BBC3, ASMTL, FADS6, SCRT2, CILP2, SPRED3, TJP3, LDAF1, PPM1F, CACNG5, REXO5, IER2, VSIG10L, CCDC144A, ZNF470, SPNS2, SMARCA4, PCSK1N, SAFB, LSM14B, NF1, ATP6AP2, CDK16, BTBD2, RRP1B, BFSP1, GRB2, MED31, CLPTM1, GALR3, NLE1, PPP1R9B, MEIS3, ZNF582, KLK10, GID8, ZFP90, ASPHD2, KCNJ14, HAP1, AFF2, CDH7, RHBDL3, LRRC37A, GDE1, SUMO3, ZSWIM4, TDRD12, EFL1, C17orf100, TMLHE, CALM3, CACNA1A, ATP6V0D1, ELAC2, MACROD2, RASD2, SYT5, PI4KA, HLF, ZNF416, HUNK, HS3ST3B1, NAA20, NRSN2, NETO1, HPS4, YPEL2, STRN4, ATP9A, REXO1, ASPDH, SMPD3, GRP, CDH13, TSPYL2, PTGIS
Column: elife-70779-fig8-data2.xlsx-Raw_enrichment_results-Unnamed_1850
Caption: of the adjusted p-value of each term. See also Figure 8—source data 1 and **Figure 8—source data 2**  Enrichment results of the genes in the consensus module (colored ‘turquoise’)

Genes (96): CITED1, THUMPD1, KPTN, GNB5, FAM110A, PCSK2, CARM1, DACT3, AP3D1, ZNF286A, RBFOX2, PBX4, USP11, ACLY, DHX40, FKRP, ANKRD54, PLD6, PTGR3, MATK, CTCF, SCN4A, ARSG, PPP1R37, SMIM17, VSTM2L, LRRC4B, ZNF667, DNAJB7, C17orf100, LRRC37B, SERPIND1, RYR1, CACNA1A, IGLON5, GPATCH1, PARD6A, MYBBP1A, SLC25A41, PIM2, NECAB2, TMX3, ADARB1, SHROOM2, MC4R, CAPN12, AP2B1, LDAF1, KCTD2, TTC19, FGD1, SPC24, PDXK, GEMIN7, CFAP61, ZFY, EVPL, TMEM185A, SHANK1, MMD, HLCS, C17orf75, PALM3, CRYM, CASK, ZSWIM4, B4GALT5, CPEB1, ZFP90, MIS18A, ZFP64, COX10, HSD11B1L, ASGR1, TRIB3, ZIK1, LRRC37A2, CYTH2, CACNG4, IL11, ZNF649, KCTD17, MEIS3, RSPH14, NCAN, CDH3, SS18L1, KLF16, DGCR2, IQSEC2, MN1, KAT14, RAB12, XYLT2, CHRNA4, CDC25B
Column: elife-70779-fig8-data2.xlsx-Raw_enrichment_results-Unnamed_1851
Caption: of the adjusted p-value of each term. See also Figure 8—source data 1 and **Figure 8—source data 2**  Enrichment results of the genes in the consensus module (colored ‘turquoise’)

Genes (95): RSPO4, JSRP1, NSDHL, KPTN, MYO5A, GATD3, NKPD1, PRKACA, HRH3, PITPNB, NAPA, CARMIL2, HNRNPL, KCNQ2, BCAS4, KCND1, CACNG2, SLC16A8, LRRC37A3, ZNF615, NAPB, HAPLN4, PDZD9, UBE2S, HS3ST3B1, PABPC1L2B, ZFR2, SYN1, GALR2, LONP1, SNAP29, CYP24A1, PPP1R37, YIPF2, CRYM, TMPRSS6, GFOD2, PALM3, ZFP28, RHOT1, SLC25A23, RASL10B, GNAZ, CACNG1, CLCN4, PCBP3, CDH3, CSNK1G2, TTC19, HAS1, URB1, POLR3F, ALOX15, ZSWIM4, DLG4, RANGAP1, MAGED2, ZNF385C, TTC3, ASGR1, SLC38A8, REXO5, EPN3, BFSP1, STRN4, RNF152, USP9Y, RAB3D, ZNF835, TTI1, SHANK1, LRP3, LMTK3, SSTR2, KRABD4, ARHGAP35, CSNK2A1, AP5S1, ARMC7, PSMD11, CENPV, ZNF530, RALBP1, CLTCL1, FLCN, AP3B2, KLK5, WNK3, ZNF14, TANGO6, NOG, DOK6, ARL17A, CLTC, GALR1
Column: elife-70779-fig8-data2.xlsx-Raw_enrichment_results-Unnamed_1852
Caption: of the adjusted p-value of each term. See also Figure 8—source data 1 and **Figure 8—source data 2**  Enrichment results of the genes in the consensus module (colored ‘turquoise’)

Genes (95): TRO, ZNF93, SYNJ1, MLLT1, NAPA, PANK2, YBX2, PVALB, ADNP, BLOC1S3, CACNA1G, TIMM29, DYRK1A, KLK10, DDX3Y, DGKE, DLG4, CENPV, TANGO6, MSL3, RTTN, FBXO27, ZNF649, PALM3, CABLES2, ELAVL3, FGD1, ZNF628, PARD6A, LDAF1, FKRP, P2RX6, CFAP410, PTRH2, MED9, SRXN1, ZNF610, BCR, MBTPS1, TM6SF2, KAT14, ZNF134, EEF1A2, PDZD9, PDCD2L, TNFRSF11A, EEF2K, HOMER2, PRKACA, SLC32A1, JPT1, PSMD12, LINGO3, TMEM74B, COG1, KLK7, ZC3H7B, PNMA3, KCNG2, SYNDIG1, BTBD2, SLC9A7, ZNF541, GNB1L, ADGRL1, HAS3, XBP1, SSTR3, RHBDL3, COL6A1, ZNF470, PEG3, CRB3, THAP11, VAPA, GRIPAP1, ZNF287, DOK5, RBBP9, ATCAY, NSF, PABPC1L2A, ZNF286A, CDK5R1, NPAS1, ARPP19, ELK1, PGBDF, RGS9, RINL, BAIAP2L2, KCNH4, GLTPD2, SULT2B1, RNF157
Column: elife-70779-fig8-data2.xlsx-Raw_enrichment_results-Unnamed_1853
Caption: of the adjusted p-value of each term. See also Figure 8—source data 1 and **Figure 8—source data 2**  Enrichment results of the genes in the consensus module (colored ‘turquoise’)

Genes (94): GGA3, TMEM132E, SMIM17, ZNF682, CA4, CA10, DNAJC5, C17orf75, PRPSAP1, UNC13C, KLK10, MARK4, CDK16, CBLN4, YBX2, LRFN1, ADGRL1, FRMPD4, SLC1A6, ZNF287, TRPM2, MAGED2, IGLON5, GFOD2, NAPG, SIRPA, POLR3F, UBE2L3, SLC25A41, ACTR5, ELFN2, TFE3, FTCD, IGSF5, TMEM143, EDC4, IFNAR1, KREMEN1, YJEFN3, CCDC144A, TTC19, GID8, MINK1, NMRK2, ENTPD6, CCDC106, CHIC1, PRKACA, SCRT2, CHTF8, RAI1, HAS3, KPNA2, TUBB4A, CBLN2, HSDL1, ZNF653, BBC3, AP3D1, EEF2K, TMPRSS9, ZNF749, KCTD17, WNT3, CACNG5, RAB37, ZNF551, UTY, SPHK2, NEURL4, KCNG1, NPAS1, PNMA6A, ZCCHC2, ZNF528, ZNF615, ATP6V0A1, ZNF630, USP51, BTBD1, SLC24A3, RTL10, CRYM, ZNF541, CCL3, VPREB3, RNF24, AKAP1, POLR3E, SMARCA4, TEF, TMEM184B, FXYD7, SLC66A2
Column: elife-70779-fig8-data2.xlsx-Raw_enrichment_results-Unnamed_1854
Caption: of the adjusted p-value of each term. See also Figure 8—source data 1 and **Figure 8—source data 2**  Enrichment results of the genes in the consensus module (colored ‘turquoise’)

Genes (95): RPRML, RASL10A, GRB2, NEURL4, BBC3, NETO1, UTP4, UBE2O, PRPS2, ZNF835, DHRS11, EPX, UBQLN2, DNAJC28, TOM1L1, TM6SF1, AKAP8, IGLON5, FTSJ1, SPC24, PSMD11, TIMM50, CA11, RBFA, JSRP1, ARVCF, ZNF512B, C17orf107, CDR2, APPBP2, GCAT, ZNF671, PDZD9, KCNJ4, DDX28, ZNF549, FOSB, TMSB4Y, PPP1R16B, TNK1, DMKN, PRDM15, SLC25A23, SYNGR4, CHRNA4, ATP9A, CENPV, ZNF28, CDH7, GNG7, TOM1L2, AURKA, FADS6, YPEL1, ZNF830, ARSG, PLD6, TMPRSS6, ELK1, SLC16A2, SLC2A11, GNAL, CHTF8, DYRK1B, ADRA1D, ZFP92, MYZAP, ADAD2, THAP11, COASY, CCDC120, DESI1, ZSWIM9, FAM110A, NAA20, EPN1, ERCC2, CACNG4, RBBP9, MAGEH1, SUMO3, POLR3E, MCOLN1, HAS1, ADGRL1, PPP2R1A, CILP2, PYGB, MEIS3, CCDC144A, STK35, ECSIT, EEF2, PCNT, ZNF626
Column: elife-70779-fig8-data2.xlsx-Raw_enrichment_results-Unnamed_1855
Caption: of the adjusted p-value of each term. See also Figure 8—source data 1 and **Figure 8—source data 2**  Enrichment results of the genes in the consensus module (colored ‘turquoise’)

Genes (95): HS3ST2, CDK5R1, PTGR3, CAMTA2, SPIN3, NLGN2, ZNF287, ELFN2, ZBTB7A, EDC4, POLR1G, TFF3, JOSD1, CHMP1B, FUT1, GART, MRM1, CYGB, UTP4, CACNG1, SACK1D, RTN4R, CDR2, VSIG10L, SELENOV, PEG3, PRNP, KCTD2, DIRAS1, EVPL, ATP2B3, ADORA2A, SLC1A6, SEC23B, COX11, TMX3, ZSCAN2, ZFP64, ADNP2, GRIN2D, ZIK1, GID4, WDR45, ZNF528, MEIS3, MAPK1, RAB3D, LIG3, MLX, ZNF630, IL17RA, SSTR2, CRB3, USP51, RSPO4, NEXMIF, EEF2K, MEI1, ZSCAN5B, SLX9, BCAS3, MEAK7, NOP56, KCNQ2, ZNF468, PSMC4, PLD6, AP1B1, ZNF66, UPK1A, CSTF1, GINS1, ANKRD54, ZNF441, WIZ, FLCN, NIP7, OPA3, ZSCAN1, SAMD10, ZNF28, SLC8A2, CFAP61, ALDH1A2, CAMSAP3, TMEM143, MTMR4, TNK1, GLRA2, ZNF615, PORCN, LINGO3, NPEPPS, ESRP2, PBX4
Column: elife-70779-fig8-data2.xlsx-Raw_enrichment_results-Unnamed_1856
Caption: of the adjusted p-value of each term. See also Figure 8—source data 1 and **Figure 8—source data 2**  Enrichment results of the genes in the consensus module (colored ‘turquoise’)

Genes (95): QPCTL, JMJD6, ZFP3, SREBF2, ACACA, GALR2, NIP7, LIPC, PRR36, THOP1, PNCK, AP1M1, ZNF714, ASIC2, CREB3L3, ZNF134, EBP, CD226, PTPRA, MED9, USP31, PPM1F, NEFH, ZNF534, CYTH2, MAGIX, PDXP, COG1, ZNF845, TCEA2, RETREG3, HAS1, NLGN2, ZNF468, CCDC144A, ADARB1, HLF, SPIN3, NANP, DDX28, TOP1, GALR1, TMED6, RAD51D, TMPRSS9, TULP2, FOSB, HS3ST2, ZNF74, PPM1E, ZNF430, FTSJ1, SLC24A3, EIF3L, POLR3E, SYNGR4, NAPB, ZNF304, EID2B, PROSER3, DRG2, SLC23A2, ZNF878, RAE1, METTL2A, SPIN2B, PGK1, TUBB4A, TMEM74B, PSMD12, PLA2G15, DNAL4, ARMC7, ZSCAN18, ELAVL3, ZSCAN5A, CYP24A1, EEF1A2, SLC8A2, KPTN, UPB1, SLC35G6, AKAP8, PPP2R1A, FLCN, USP10, ZNF780B, SLC37A1, SLC5A3, PEX26, ZNF592, MPPE1, AP1S2, C2CD4C, TBKBP1
Column: elife-70779-fig8-data2.xlsx-Raw_enrichment_results-Unnamed_1857
Caption: of the adjusted p-value of each term. See also Figure 8—source data 1 and **Figure 8—source data 2**  Enrichment results of the genes in the consensus module (colored ‘turquoise’)

Genes (91): TMEM132E, TNFRSF13C, USP31, KCNG2, NLE1, ZNF667, MRPL10, ZSWIM9, ZNF749, KCNJ14, RAB37, OPRL1, STMN3, DHDH, NAA20, ZXDB, SYNDIG1, SCARF2, ALPK3, WDR4, MED9, PORCN, PMEPA1, SYP, ZNF653, ZNF28, AVP, TBC1D25, EARS2, RNF157, ESRP2, TUBG1, KIRREL2, MFSD11, THOC5, RBBP7, MMD, ZNF329, PPP2R1A, KPNA2, RORA, SHD, SPIN2B, TMEM191B, ZNF610, NUP88, ZNF493, PTPRT, NPTXR, PLD6, RPS6KA6, LMTK3, ZNF563, DMWD, TRIM37, MCTS2, AFG3L2, PDZD4, DOK5, SLC16A8, HPS4, ZNF551, RTTN, RAI1, TADA2A, CDR2, OPA3, TLK2, POLR2A, TGFBR3L, GCAT, WIZ, CDS2, TERF2, EPS15L1, JPT1, ZNF780A, SHC2, SLC7A6, FKBP1A, MCOLN1, MYADM, KCNE2, GNG7, ALKBH5, DYRK1B, KPTN, PCBP3, TMED6, KIAA0513, ZNF554
Column: elife-70779-fig8-data2.xlsx-Raw_enrichment_results-Unnamed_1858
Caption: of the adjusted p-value of each term. See also Figure 8—source data 1 and **Figure 8—source data 2**  Enrichment results of the genes in the consensus module (colored ‘turquoise’)

Genes (94): DGCR6, SENP3, DNASE1L1, NIPSNAP1, RAI1, TPX2, QPCTL, UBFD1, ECSIT, FLCN, TOM1L2, ZNF610, ZNF208, CAMSAP3, SAMD10, VAPB, CHAF1B, ARHGEF9, GALR3, TERF2, FADS6, HS3ST2, NOG, DUSP14, CBX6, PRMT7, SP6, BAIAP2L2, COL6A1, MADCAM1, VSTM2B, RPAIN, PCSK1N, LHB, SLC35E1, LOC102724594, ZNF528, DIRAS1, CBLN4, CACNG8, MAP3K10, PSMC4, CHGB, ZNF468, PGBDF, SIRPB1, ZNF711, GSE1, TUBG2, AMER1, LRFN3, NOB1, ZNF830, SULT2B1, PRKCG, ZNF671, VN1R1, ZSWIM9, NTRK3, APMAP, GGA3, SNAPC2, ZNF280B, MIEF2, NF2, SLC66A2, AP1M1, TLN2, ZNF57, CRNKL1, ZNF544, PRPSAP1, PLA2G15, MYPOP, TK1, PKNOX1, EBP, MN1, ARSG, CEP76, GDPD1, PPP1R3F, ZFP28, CBLN2, TCF20, KLHL22, CYTH2, EARS2, SRSF6, REPS2, DHPS, CYB561, FSD1, UBOX5
Column: elife-70779-fig8-data2.xlsx-Raw_enrichment_results-Unnamed_1859
Caption: of the adjusted p-value of each term. See also Figure 8—source data 1 and **Figure 8—source data 2**  Enrichment results of the genes in the consensus module (colored ‘turquoise’)

Genes (95): CACNG7, GNAZ, ZNF441, TCEA2, KIF3B, ACE, HCN2, JOSD1, NHS, NOVA2, ZNF814, TTC9B, SLC7A6, TMEM143, PJA1, ERVK3-1, U2AF1, CABP7, EXOSC6, ZNF468, SMPD3, CCR10, RBFA, DET1, EPS15L1, MPND, CTXN1, GRB2, DGKE, PCNT, NETO1, C16orf95, PI4KA, SSTR2, ZNF77, CCL3, LIG3, DCTN5, LMTK3, ZNF470, SIRPA, MED9, TRMT6, GNAS, THOP1, NF2, DMWD, MED26, DIAPH2, C19orf12, SPHK2, UBFD1, L3MBTL1, KCTD2, USP27X, FBXW9, CLEC4G, SOCS7, TVP23B, YPEL2, UBE2O, ZNF772, ENTPD6, ATP6AP1, ZNF780A, AMER1, MYADM, ZNF528, MBOAT7, SIM2, EIF3L, TBC1D25, USP31, NOB1, RBM11, SYNE4, PITPNB, PGS1, ZNF91, LIN7B, TPM1, SEH1L, GID4, TOM1L2, AURKA, CFAP61, PITPNM3, DGCR2, SULT2B1, SLC35A2, FASTKD5, PNPO, FXR2, RRP7A, CBX7
Column: elife-70779-fig8-data2.xlsx-Raw_enrichment_results-Unnamed_1860
Caption: of the adjusted p-value of each term. See also Figure 8—source data 1 and **Figure 8—source data 2**  Enrichment results of the genes in the consensus module (colored ‘turquoise’)

Genes (94): ZNF675, CLTCL1, POLRMT, ZNF554, AKAP1, SYNGR1, PRR15L, ZFP90, EARS2, BMP2, CACNG8, SHBG, CYGB, EPOP, ZNF845, CNTNAP1, DNAL4, ZNF69, HLCS, RAI1, CCDC157, ADNP2, SLC16A8, DHX40, SNAP29, KIAA0753, ZNF407, CHP2, KCNH6, GGNBP2, ZNF549, BCR, ARMC7, GID4, NRIP1, SLC35E1, PACSIN2, MYPOP, PPP5C, RRP1B, CLCN5, GDI1, MAP3K10, LZTS3, CSTF1, SACK1G, PRR36, C19orf73, PIM2, MESP1, PYGB, SMIM17, CABP7, DRG2, RAI2, WDR13, TLE6, SPHK2, EVPL, CA12, ZNF519, AARS1, TOX2, SYNGR4, TIPE1, NALF2, XBP1, ALKBH6, PCDH19, PRMT7, PLD3, IL17RA, PDYN, ELAVL1, RTBDN, INSM1, LILRB5, ZSCAN1, RAD51D, EDN3, TMEM38A, SULT2B1, EXOSC6, MBOAT7, OPRL1, COG1, DCTN5, CCNE1, NECAB3, DBP, ASB12, ZNF324B, TIMP2, FBXO31
Column: elife-70779-fig8-data2.xlsx-Raw_enrichment_results-Unnamed_1861
Caption: of the adjusted p-value of each term. See also Figure 8—source data 1 and **Figure 8—source data 2**  Enrichment results of the genes in the consensus module (colored ‘turquoise’)

Genes (92): JPH3, JPT1, ZC4H2, SIN3B, BECN1, LOC102724200, DBP, RAE1, PTPRS, CANT1, LENG9, MESP2, GALR2, NUDT10, CHP2, ZNF681, SPTBN4, RAB37, UBFD1, SMPD3, EFNB3, PDXK, TSHZ3, TLE5, C2CD4C, GDAP1L1, B9D1, ADAMTS10, TMEM191C, TMX4, RMC1, TGFBR3L, ST3GAL2, MYADM, PIP4K2B, ZNF324, DDRGK1, G6PD, ZNF878, OTUD5, RNF215, VPREB3, NOVA2, CCDC47, NLE1, ALKBH5, TTC9B, PNMA8C, PRKCB, TMC2, MBOAT7, PPFIA3, PRKCG, ZNF835, DHRS11, TTLL1, UBE2Z, AARS1, MAST1, CDH3, ZSCAN18, FGF22, PCSK1N, SCML2, MED26, CLTC, LOC122526780, NPTXR, DLG3, ZNF416, HERC1, FUT1, DRG2, SEPTIN5, TOM1L2, USP25, GRIN2D, TMEM121B, EPX, TMEM184B, KREMEN1, MAP1LC3A, CSTF2, GINS1, PTGR3, ZNF57, DYRK1A, CLIP3, MGAT3, NAPB, MXRA7, LSM14B
Column: elife-70779-fig8-data2.xlsx-Raw_enrichment_results-Unnamed_1862
Caption: of the adjusted p-value of each term. See also Figure 8—source data 1 and **Figure 8—source data 2**  Enrichment results of the genes in the consensus module (colored ‘turquoise’)

Genes (91): LOC102724594, TULP2, FARSA, CHD3, KCNJ6, PTGES3L, ZNF329, SYNDIG1, CDKL5, MIEF1, FADS6, NOP56, ANKRD27, CACNG8, PHOSPHO1, GID4, IL34, SEC14L4, TUBA8, TRMT2B, GGT7, PRKCB, DCTN5, PALM, OCEL1, PRKCG, RNF157, TMEM38A, ZNF382, GRIPAP1, AIRE, GNA11, TINCR, GALR1, RAB22A, GH1, FITM2, ZFP90, ANKRD29, PNMA8B, MIEF2, GGA3, DNAAF9, ZCCHC3, PEG3, SLC17A7, PPP5C, RBFOX3, MCAT, NANP, UBE2L3, PLD3, KCNJ14, SLC47A1, CBX6, MED31, ZNF317, SNAPC2, TANGO6, NLRP2, JMJD6, LASP1, NUDT11, SLC2A11, CSNK1G1, RASL10A, ZNF726, IKBKG, DHPS, PTRH2, CHODL, NUMBL, ZC3H12B, TSPOAP1, GDPGP1, ZIK1, CACNG3, LENG9, MYO15A, ZMYM3, AP2B1, GNB1L, PLCB1, SS18L1, ZNF77, KCNJ4, SHC2, MRM1, KLHDC4, SLC35A2, FUT1
Column: elife-70779-fig8-data2.xlsx-Raw_enrichment_results-Unnamed_1863
Caption: of the adjusted p-value of each term. See also Figure 8—source data 1 and **Figure 8—source data 2**  Enrichment results of the genes in the consensus module (colored ‘turquoise’)

Genes (94): CALR, KCNAB3, C17orf100, CALM3, KCTD2, YPEL1, VAPB, MADCAM1, AR, CACNG3, CYP2A6, HRH3, SIN3B, ZNF544, CDH3, ZNF562, APMAP, CA4, SCN4A, PDHA1, NRSN2, JOSD1, CACNA1I, SYNGR1, EPS8L1, MFSD11, PAK5, SEC14L6, ZNF829, GALR2, CACNG8, TLE6, OTUD5, TTLL12, RNF43, PRPSAP1, HAS3, RTL10, ABHD8, PRMT1, TTC39C, NHSL2, AKAP10, TRPM2, FBXW9, GP6, NLRP2, RASL10B, LMTK3, PNMA8C, GSS, PTPRA, CBX8, ZNF774, TDRD12, BABAM1, TULP2, TMEM191B, CELF5, VAC14, TFE3, TIMM8A, CTXN1, TVP23B, TTPAL, KCNG2, SAFB, HIPK4, ZNF749, CHP2, NXPH3, LHB, IGSF5, MISP, DRG2, AP1B1, ATRN, MCTS2, PLXDC1, ZNF530, CTU2, MBOAT7, ACACA, CABIN1, RBM11, DKC1, ALKBH5, PIF1, DHDH, MAGED4B, ZKSCAN2, RUNDC1, VSTM2B, NCAM2
Column: elife-70779-fig8-data2.xlsx-Raw_enrichment_results-Unnamed_1864
Caption: of the adjusted p-value of each term. See also Figure 8—source data 1 and **Figure 8—source data 2**  Enrichment results of the genes in the consensus module (colored ‘turquoise’)

Genes (95): DHDH, MGAT5B, HAS3, LHB, ARMC7, APPBP2, CCDC120, VAT1, CABLES2, ABHD8, PLPPR3, ELAVL1, LRRC37A3, SULT2B1, ALOXE3, TNPO2, ZNF875, TANGO2, ZNF772, CALB2, USP22, SACK1G, TLE5, AVP, UBE2O, ADISSP, PPFIA3, MYO15A, PGBDF, CABYR, PRKCB, HSD11B1L, TADA2A, NEFH, GP6, ZNF584, MGAT3, DACT3, CACNB1, RDH13, ADORA2A, SPTBN4, MPPED1, UQCC1, C19orf12, ADSL, GPATCH1, FZR1, PIN1, SH3KBP1, TPX2, RTL5, MPP1, UNC45A, TRIB3, PNMA8A, MAPK1, ANKEF1, SUMO3, CYP2A7, DGCR6, SPOP, LENG9, HS3ST4, NRIP1, ZKSCAN2, CPT1C, ZNF134, ENTPD6, KCNK15, SLC66A2, CBX4, ASGR1, MBOAT7, MTFMT, PJA1, GRIPAP1, MTMR4, ALOX12B, SLC37A1, GPR173, CDT1, MIEF2, DDA1, SLC35E4, RNF157, GNAS, PPP1R12C, DNAL4, RAD23A, OCEL1, CHTF8, GLA, HCN2, APP
Column: elife-70779-fig8-data2.xlsx-Raw_enrichment_results-Unnamed_1865
Caption: of the adjusted p-value of each term. See also Figure 8—source data 1 and **Figure 8—source data 2**  Enrichment results of the genes in the consensus module (colored ‘turquoise’)

Genes (94): FAM117A, PGS1, WDR45, CSNK2A1, ALKBH5, UPB1, POLRMT, NBR1, RTBDN, SHFL, SLC17A7, SPHK2, RBFA, STAC2, ALOXE3, HES7, CCL3, AP2A1, JPT1, CITED1, ANKRD27, LZTS3, UTP4, CHTF8, WDR88, NPTXR, HEMK2, DGCR2, ZNF551, RIMS4, CACNG3, BABAM1, B9D2, PHLPP2, EDN3, NOS2, DLG4, ZNF549, PDCD7, MRTFA, HS3ST4, KDM8, TVP23B, CYGB, SULT4A1, PPM1E, MAGIX, PKNOX1, SYT5, STRN4, CCDC188, B9D1, LONP1, ZNF521, RGS9, INPP5J, SNAP25, NACC1, ZNF132, LTBP4, MAP7D2, RSPH14, GID8, NALF2, TBC1D16, ZNF778, USP25, PYGB, GTPBP3, EPS8L1, XKR7, DUSP14, ADAMTS10, BRCC3, RCCD1, ARMCX1, TSPYL2, PNMA8B, DDA1, NLRP2, LIN7B, THOC5, MFSD12, OSBP2, CDC25B, AZU1, SPAG4, ADARB1, ZNF569, PRPSAP1, LILRB5, BCAS3, MIEF1, GNA11
Column: elife-70779-fig8-data2.xlsx-Raw_enrichment_results-Unnamed_1866
Caption: of the adjusted p-value of each term. See also Figure 8—source data 1 and **Figure 8—source data 2**  Enrichment results of the genes in the consensus module (colored ‘turquoise’)

Genes (94): U2AF1, TRIM37, CHRNA4, EPS8L1, NLK, FGF22, NIP7, ATP1A3, ABHD8, FKRP, ZNF74, UBE2O, CILP, CHODL, ZNF821, MCHR1, ANGPTL6, DDRGK1, HES7, AP5S1, CALM3, ADNP2, KAT7, SGSM1, ZNF324B, C19orf73, TAF4B, PABPC1L2B, KDM8, CCT8, ZKSCAN2, SCAF1, GTPBP3, CPNE7, YWHAB, LENG9, SYP, MED16, GSG1L, GNAZ, TM9SF4, CELF5, ZNF154, NANP, PCBP3, LSM14B, LRP3, PHF20, ZNF559-ZNF177, ATF5, IQSEC2, EIF4ENIF1, PNPLA5, TBC1D3L, ARMCX3, TMLHE, CLTCL1, NUMBL, CBX6, SACK1G, ZNF570, ISM1, PPP1R12C, INPP5J, CACNA1I, DBP, METTL2A, YBX2, MXRA7, TDRD12, VAMP2, ARL4D, CACNG5, FBXL20, DLG3, MAGIX, MIEF2, SRXN1, CACNA1A, UBE2S, TIMP2, FARSA, EIF1AX, RNF112, SGSH, PRC1, GGA3, NIPSNAP1, UNC13A, MLLT1, ZNF416, UTP4, GGNBP2, PIP5K1C
Column: elife-70779-fig8-data2.xlsx-Raw_enrichment_results-Unnamed_1867
Caption: of the adjusted p-value of each term. See also Figure 8—source data 1 and **Figure 8—source data 2**  Enrichment results of the genes in the consensus module (colored ‘turquoise’)

Genes (93): FAAP24, PRMT1, ZNF628, GRB2, DACT3, NEUROD2, RRP1B, SULT1A2, SYT5, SS18L1, TLK2, MATK, SMG8, CACNG4, C2CD4C, BCR, GPI, UNC13A, NEURL4, NCAM2, SPRY3, ZNF473, PANK2, MAP1S, NPAS1, DNAAF9, CA11, SLC47A1, ZIK1, ZNF793, MCHR1, KIF3B, CYGB, CACNA1F, ZMYM3, B9D1, ZNF562, ARMCX2, DHRS11, HS3ST4, HACD3, DEPDC5, KCNQ2, PNPLA3, PPP1R3F, ZNF671, SLC25A17, TMEM97, EIF4ENIF1, SEPTIN5, PALM, PFAS, CBX7, TVP23B, ZNF324, GRIK1, R3HDM4, ICAM5, MCTS2, VAMP2, SCARF2, DUSP3, GSG1L, PSPN, SPATA2L, CANT1, PSMD7, FZR1, GRIK5, ZSWIM4, GPR179, NF2, ITGA3, NIP7, WNK3, TERF2, PPFIA3, JMJD6, CALR, SLC26A11, NDUFAF5, TOMM34, EGLN2, DLGAP4, KCTD1, RDH13, COL6A1, PABPC1L2A, DDA1, CNKSR2, SEZ6L, VPS33B, SCRT2
Column: elife-70779-fig8-data2.xlsx-Raw_enrichment_results-Unnamed_1868
Caption: of the adjusted p-value of each term. See also Figure 8—source data 1 and **Figure 8—source data 2**  Enrichment results of the genes in the consensus module (colored ‘turquoise’)

Genes (93): EEF1A2, SOCS7, SYNGR1, DRICH1, PPP1R3F, AKAP10, BEX1, ZNF587B, SLC25A41, NOB1, GNB1L, MPP3, MXRA7, MRM1, KCNC3, MFSD12, CDH2, XKR7, HRH3, CYB561, GPATCH1, ZFR2, INSL3, KDM8, FUT1, GTPBP3, FGD1, SV2B, GDPD1, NONO, TIAM1, ZFY, FTCD, CACNG1, ZNF530, GLG1, PDXK, ZBTB45, SBK1, FAM110A, MACROD2, CCDC106, PDK2, EVPL, EPS8L1, DSN1, PPP6R1, KLHL22, PTCHD1, PGAP3, HPS4, CLCN5, RAD23A, CBX8, MAP1S, NAP1L2, RNF24, PISD, NAPA, ENDOV, PIN1, MAP2K1, RNF112, PALM3, TMED6, SLC17A7, DNMT3B, PDCD2L, ST13, RANGRF, MFSD11, SAMM50, CYP2A6, SACK1G, KCNS1, CPT1C, ZNF574, KISS1R, YWHAH, SULT1A1, HEMK2, PFAS, ATRN, SIPA1L3, SHC2, MISP, TNK1, VMA12, FANCA, SLC25A17, FDX2, STRN4, CABP7
Column: elife-70779-fig8-data2.xlsx-Raw_enrichment_results-Unnamed_1869
Caption: of the adjusted p-value of each term. See also Figure 8—source data 1 and **Figure 8—source data 2**  Enrichment results of the genes in the consensus module (colored ‘turquoise’)

Genes (92): ZNRF1, MN1, PIP5K1C, ST13, MAP1LC3A, STMN3, INSL3, SULT1A2, SLC25A23, NACC1, CLTC, PPP1R12C, SAMD14, KCNN1, ZCCHC3, PRR14L, ST8SIA2, ATCAY, CABLES2, SLC2A11, FKRP, NHSL2, PLPPR3, ACACA, HUNK, NUDT10, GARIN5A, B4GALT6, CCDC157, RFPL2, ZNF181, POLR2E, PI4KA, RAB40A, SHFL, USP22, WFDC2, SPATC1L, B9D2, ADISSP, TK1, EPN1, MPP2, RTL6, ACE, FLRT3, ZNF526, RSPO4, GATD3, TERF2, SARM1, SCAF1, AP2A1, ZNF814, SRC, RTL10, WDR88, RANGRF, BRSK1, CDKN2D, NLGN2, GALR2, USP27X, LHB, MAGED2, SLC16A2, CBX4, RWDD2B, UNC13A, PSMD12, GSG1L, AKAP10, EIF3C, DPF1, NPTX1, ZNF541, JMJD6, PRKACA, PSMD3, ZWILCH, ZNF134, EXOSC6, EPOP, NDEL1, POLRMT, MGAT3, ACOT9, B9D1, SPIRE2, L3MBTL2, KIF3B, ADRA1D
Column: elife-70779-fig8-data2.xlsx-Raw_enrichment_results-Unnamed_1870
Caption: of the adjusted p-value of each term. See also Figure 8—source data 1 and **Figure 8—source data 2**  Enrichment results of the genes in the consensus module (colored ‘turquoise’)

Genes (94): ARVCF, MAP1S, ZSCAN5B, SLC35G6, SYN3, PRMT1, CRB3, L3MBTL2, C20orf203, MIS18A, CBARP, IL11, SULT1A1, SEC14L6, PITPNB, ZFP1, GAREM1, DNAJC5, PRNP, MAST3, ATP1A3, NOB1, ADGRL1, RLIM, ZSCAN1, SNAP29, GGT7, NUDT10, GID8, NDEL1, ACOT8, MIEF1, IER2, MYH10, USP22, PGS1, ADORA2A, ARHGAP35, TCF25, NUP50, RNF157, GSK3A, TCEAL1, LRP3, ASPDH, SBK1, LSM12, ATF5, BLCAP, NUDT11, ZNF154, RPTOR, RANGAP1, FXYD7, AARS1, KCNJ12, SYT5, KCNN1, TMEM143, FAM174B, SGSH, PTRH2, CCT8, PIP4K2B, MATK, AZU1, PCNT, MSL1, TMEM74B, TADA2A, CARM1, TRO, KPNA2, PCSK2, MFSD11, CDC25B, CATSPERG, CPT1C, SLC47A1, UNC119, KCNH6, EIF2S3, RTL5, ANGPTL6, YWHAH, NRSN2, FGF22, NMRK2, LIN7B, DDX3Y, BOLA2, LCTL, PPP1R9B, AIRE
Column: elife-70779-fig8-data2.xlsx-Raw_enrichment_results-Unnamed_1871
Caption: of the adjusted p-value of each term. See also Figure 8—source data 1 and **Figure 8—source data 2**  Enrichment results of the genes in the consensus module (colored ‘turquoise’)

Genes (94): INSL3, EEF2, TUBB4A, TANGO2, AKAP10, ZGLP1, LRRC4B, CPT1C, KCNJ12, CITED1, XBP1, LRRC28, UTY, MAST3, NUDT11, ZNF473, CACNA1A, OSBP2, EXOSC6, DMKN, PANK2, BAIAP2, MYH10, ZC3H7B, IL34, ZSCAN5A, RADX, YIPF2, ASXL3, TMEM121B, CFAP410, ATF5, SYNGR4, PPP6R1, SLC23A2, GGN, MC1R, MGAT5B, UPB1, TMEM191C, MED16, EFNA2, ZNF512B, GRIK5, SULT1A1, CA4, PRPSAP1, CCDC47, SLC26A11, CHRNA4, ZFR2, PIK3R2, BFSP1, SIRAL2, PALM, TIMP2, XYLT2, SNPH, CIC, GSS, GRIK1, ZSCAN18, ZNF814, C19orf73, NPAS1, MAGEH1, RANGAP1, EIF3C, WIPF2, ZSWIM3, RFPL2, UBE2S, DNMT3B, GPI, SULT1A4, DUSP14, TRIB3, G6PC3, ADAT1, AAGAB, NOS2, URB1, GSPT2, LASP1, ARSG, PDK3, ADSL, PIGS, POLR2A, NNAT, NEXMIF, LARGE1, SLC1A6, RCVRN
Column: elife-70779-fig8-data2.xlsx-Raw_enrichment_results-Unnamed_1872
Caption: of the adjusted p-value of each term. See also Figure 8—source data 1 and **Figure 8—source data 2**  Enrichment results of the genes in the consensus module (colored ‘turquoise’)

Genes (94): RTN4R, CA10, RNF128, RNF24, AARS1, BBC3, TBC1D3L, UPK1A, GTSE1, CTSA, NLK, SSTR2, NPIPB12, VAC14, SIRPB1, TK1, ZNF329, ZSWIM4, ALDOC, C15orf61, PLXDC1, TCP10L, TRPM2, ZNF473, KCNC3, LANCL3, SYT3, FDX2, VAT1L, BOLA2, USP51, ENDOV, RAB3A, TIMM29, LYSMD4, CDS2, ZBTB7A, MAGED4B, APPBP2, GAS7, NECAB3, TMSB4Y, AKAP8, CANT1, ZNF582, RCVRN, PWWP3A, PEX26, TOM1, ATCAY, HDAC5, USP22, GH1, DRG1, DEDD2, MAGED1, SPRED3, GRIN2D, ZC3H7B, AP2A1, PPFIA3, ZNF628, RASL10A, PVALEF, TEF, NOS2, SGSM1, NOL4, R3HDM4, TNFSF9, PDCD2L, CDC6, TIAM1, SAMD10, SENP3, SYN3, POLR3F, TUBB3, UBE2O, BRSK1, PIK3R2, PAFAH1B3, ZSCAN1, MMP24, CSNK2A1, PABPC1L2B, VSTM2L, KCNN1, MRTFA, UBE2L3, MISP, KCNQ2, MAGEE1, EIF3C
Column: elife-70779-fig8-data2.xlsx-Raw_enrichment_results-Unnamed_1873
Caption: of the adjusted p-value of each term. See also Figure 8—source data 1 and **Figure 8—source data 2**  Enrichment results of the genes in the consensus module (colored ‘turquoise’)

Genes (94): SLC17A7, KCNC3, CYTH2, HROB, PGS1, RAB3A, PALM3, EEF1A2, PDE4C, PRR19, CDKN2D, TTI1, TBC1D8B, APC2, TEF, UQCC1, SPIN3, HUNK, LARGE1, ERVK3-1, ZNF335, FAM156A, SLC25A17, BOLA2, CCDC106, WIZ, FSCN2, MAZ, CHGB, GGT7, FXR2, RYR1, SIRPA, MEIS3, ZNF473, RASD2, ZNF181, EIF4ENIF1, MAST3, CERS3, CBX8, KDM5D, NLK, YPEL1, FAM222B, SULT1A4, BCAS3, IL11, CACNB1, CYGB, SYT3, SMARCA4, TOM1L1, COG1, TUBA8, KCNJ12, KISS1R, ZSCAN18, CALB2, MCOLN1, RBBP9, TMEM97, ADRA1D, ZNF526, PROSER3, ATRX, MAGED4B, RGS9, CDYL2, MAPRE2, SHANK1, NMRK2, NPTX1, ZNF667, GRK3, CERK, DESI1, DEF8, SCO1, CREB3L3, GAS7, MAP2K5, GPR179, PABPC1L2A, SUMO3, ST3GAL2, PLPPR3, AP1B1, IFNAR1, SRXN1, KRT222, DYNLT3, TCEA2, ZNF74
Column: elife-70779-fig8-data2.xlsx-Raw_enrichment_results-Unnamed_1874
Caption: of the adjusted p-value of each term. See also Figure 8—source data 1 and **Figure 8—source data 2**  Enrichment results of the genes in the consensus module (colored ‘turquoise’)

Genes (89): ASB16, RASD2, AP1M1, PRPS1, FAM156A, KLHL22, LMTK3, SCAF1, ADGRL1, SKOR1, CSDC2, PPM1F, CENPN, PRRT2, STMN3, EEF2, SEZ6L, DGCR6, METTL2A, SPC24, SPIN2B, CBX4, TIMP2, CAPN12, SLC23A2, IL34, RBFOX2, UBE2S, ANKRD24, ST13, OPRL1, KLK5, INO80C, STK35, MIS18A, SHBG, SHANK1, PIK3R2, ZNF30, ARHGDIA, ZFP28, SCO1, PGK1, ZSCAN22, SLX9, TRMT6, PISD, PHLPP2, TSPAN7, PLK5, ZNF544, RAB37, TSPYL2, NAP1L2, COX11, CACNG5, KRT23, POLR2E, CAMSAP3, SSBP4, NPIPB12, SEC23B, TBC1D22A, FLOT2, SARM1, SLC32A1, TMEM97, STAC2, GARIN5A, SOCS7, ASB7, RPTOR, ADPRM, NEFH, TMEM145, SREBF2, EPN1, KCNC3, SLC5A3, GSS, CARM1, NOS2, SCRT2, SPAG4, KIRREL2, JMJD6, SLC12A5, GSK3A, SLC8A2
Column: elife-70779-fig8-data2.xlsx-Raw_enrichment_results-Unnamed_1875
Caption: of the adjusted p-value of each term. See also Figure 8—source data 1 and **Figure 8—source data 2**  Enrichment results of the genes in the consensus module (colored ‘turquoise’)

Genes (88): TAFA5, EPS15L1, TMC2, CDIPT, THOC5, TBC1D16, EPOP, DOP1B, FGD1, VMA12, ELL, FBXL20, FADS6, PRMT1, ZNF582, NLK, MMP24OS, CHIC1, BAIAP2, LOC102724594, URB1, ZSCAN5B, LRRC4B, DHRS13, CORO2B, SULT2B1, PHF20, DESI1, TMUB2, SLC24A3, PI4KA, EFNB3, MAFG, ZNF821, RPS6KA6, KLK7, ERVK3-1, MEGF8, CASK, ZNF628, REXO1, ZXDB, GPR173, MAP2K4, KRT17, SLC39A6, KPTN, DBNDD1, FAM110A, MFSD11, FOXRED2, CMIP, CLTCL1, CIC, DNAJB7, CDH22, TLK2, PRR14L, TSC22D3, TRMT6, RAB3A, KLK5, ADARB1, YIPF2, CACNG4, PRR36, CANT1, ZNF280B, CBARP, MAZ, LRFN3, HNRNPL, ACTR5, ZNF584, ADPRM, TNFRSF13C, ASPHD2, PLPPR2, ZBTB7A, FXYD7, CALB2, TM2D3, BMP2, HLF, SLC1A6, DNAJC5, ZNF470, SHD
Column: elife-70779-fig8-data2.xlsx-Raw_enrichment_results-Unnamed_1876
Caption: of the adjusted p-value of each term. See also Figure 8—source data 1 and **Figure 8—source data 2**  Enrichment results of the genes in the consensus module (colored ‘turquoise’)

Paper: PMC9005191 (part 134 of 167)
